Paper: PMC4739776
Source: Rummagene, which extracts columns of genes from supplementary tables. Genes are given as human symbols even where the study used another organism, and not in the table's order.

Column: elife-08890-supp1.xlsx-overlapping_uORF-AGL
Caption: and dORFs are shown in Figure 2D-–F, and a full list is presented in **Supplementary file 1**  Identified non-canonical human translated ORFs.DOI: http://dx.doi.org/10.7554/eLife.08890.023
Genes (1042): NR2C1 MID2 PPARD ARMC6 ADAM12 AP4B1 LCLAT1 ZNF248 COMMD4 MID1IP1 ZNF266 BTBD9 SUCO ZNF646 NCAPG2 ARID5B USP35 BOK NAGA ATG3 SPRY2 TICAM1 RBCK1 SIRT5 TOPORS LRRC49 TRAK2 H3C4 NDUFS1 ZFTRAF1 RCBTB2 PI4KB VEZT KIF18A KITLG TMEM14B ZNF816 ANAPC11 POLR2M ARPC1A ADAT3 HACL1 PRR16 WDR89 ZNF76 TAF1C ZBED2 BDH2 CCDC71 STK32C MAGI3 EXOC3 GALNT3 PSMD14 ESF1 G2E3 SHC1 AHDC1 TCEAL8 EIF4G1 SLC39A13 PRRC2B FAAP24 CCDC125 REPIN1 MOSPD3 SLC25A36 RAVER2 APCDD1L YEATS4 C1orf210 TBCK ARMC10 TGIF1 NAE1 BACH1 MPZL1 OARD1 SLC35A3 TAF2 MCTP1 GJC1 SRP54 SEC22C RGS19 IGFBP3 STK26 UBE2D3 UBOX5 TWSG1 PTGES2 TRAPPC2 RSPH3 SELENOH ZNF703 INTS14 CENPO PDE7B MSL2 TMEM51 STK16 ADK ZBED3 RPSA PPP3CA ZSCAN32 ABCA7 EIF4G3 TMEM183A CIZ1 ORC2 CAAP1 TUBE1 GATA2 LAYN TPCN1 TMEM185B HAX1 STAU2 PRKACB PEX2 ENOSF1 TRIQK ARL5A LYPD6 OGG1 DENND2B MYBL1 HRAS DUT SH3BP2 PHF20 SH2B1 YIPF5 GPSM2 FZD6 CCT3 KDM2A ERCC6L2 MUS81 GNB1 NPAT PKMYT1 ALG13 SLC39A11 KATNBL1 RGP1 EHBP1L1 NEDD8-MDP1 HMSD C7orf25 GNB2 TRIM14 HYAL3 MFSD11 TDRKH ZBTB4 MGP MOSPD2 SEMA3A CAND1 FANCC UBE2E1 PLEKHG3 ABLIM1 NTPCR RAB30 FKBP11 ZNF561 ZDHHC3 GUCD1 SATB2 ATP6V1C1 ARSA TMEM94 BMAL2 SLC16A4 THAP2 ZMAT5 DHTKD1 FAM110A TMEM218 RAP1A KANK1 EXOC1 ACBD5 CWC22 PTPRM TMEM50B VPS53 DBNDD1 EIF5 MICOS10-NBL1 MBOAT7 ALDOA ARL13B MTFR1L FOXN3 HYCC1 ALKBH2 CHMP2B YES1 HHAT SMOC1 DLAT POFUT3 PAIP2 SAMD9 CNOT6 UBE2Q2 METTL23 CCNYL1 RAB5IF RNF170 COMMD5 SYNCRIP ACOT13 RHOA TLNRD1 ETV5 ADCY7 DOCK8 TCEAL4 COA1 UBLCP1 IP6K2 PRKD1 UQCC1 STAU1 ANKRD52 ZNF219 LSM14A BMP4 B3GNT2 RPS6KC1 CCDC120 RDX SACK1G TRIM41 MELK CHCHD7 ATG5 TIMELESS TOR1A VCP GFM2 NME1 CCNG1 HRH1 BTN2A2 PER1 ZNF700 CTNNBL1 IRF6 JOSD2 TCTN1 SPATS2 XRCC2 LGMN ZNF124 AP1B1 ZNF410 TRIB3 PIK3R1 ROGDI ZNF35 PGAP2 CDC42 SNRNP70 TJAP1 OAZ2 NEK4 MEA1 RNF10 WBP4 GNAI2 GSN CHURC1-FNTB TCEAL1 CRCP CENPN RIBC2 FAM3C CHD1L REV1 ZNF746 ZNF628 IFTAP CCDC85B PLEKHM2 PYCR2 IST1 ZMYM3 SSR1 AGL CCNH WDFY2 ZNF644 ENTPD6 PLD3 MACROH2A2 RBMX TMCO1 TSPAN5 ZNF12 ILF3 ZNF263 BCOR TUBG2 CCNC FYRD1 TTLL4 STX5 MRS2 STRAP AGBL5 MLH1 KPNA1 RHOBTB2 ATF4 NRBF2 ZNF71 PAX9 SAC3D1 BAP1 GDI2 SNCAIP ZNF821 FOXP1 NOTCH2 ACTN1 LIMK2 PPP6R1 EIF2S1 SH2B3 OSGEP PIGP CNTROB FAP PPIP5K1 ZC3H7A FBXO38 JADE3 AHI1 MMADHC DHFR2 GDF5 MGLL LYSMD4 TP53I3 KRT222 MCRS1 LINS1 SH2D2A UBE2D1 RFC4 USP19 PSPH SPAST PPP1R3B NAA38 ZNF394 AMD1 DIPK1A PVR TFCP2 RNASEK SLC38A2 PLEKHO2 CREB1 BSCL2 HSP90B1 CHORDC1 PODN SLC71A2 ANKRD13C IMP3 C2CD5 ZNF586 PHTF1 SMCR8 RELL2 COL17A1 MYO9A ACBD6 ZNF254 STX7 IMPA2 NFYB RNFT1 COX14 SCRN3 ANKRD50 SLC38A6 WDR4 C1orf21 CDADC1 FAM53C IL18 DYRK3 PDZD8 PTPRA DNAJB6 TBC1D20 ARL9 SLF2 TRIP12 C19orf44 CYP39A1 STARD3NL FHIP1B FARP2 RUSC2 SBNO2 BRD9 LARP4B LYPD1 DLK2 GPHRA SMNDC1 LOXL1 ITPRIPL2 ABI1 NHLRC3 FBXW5 FASTKD4 PXDC1 LZTR1 GPATCH2L FAM171B PLD5 RCN1 SZRD1 CLDND1 LTBP3 ZNF614 TSC22D1 SNX11 PCF11 UBQLN1 HS6ST1 EGLN2 GOLPH3 CSGALNACT2 STAG2 DGKA SEC31A F2RL2 USP36 HOXA3 NAP1L1 SIDT2 SUSD6 CABIN1 SNRNP25 ABLIM3 POLD2 ZDHHC5 GPR137B DOHH ZNF70 TCEAL3 C6orf120 PABPC4 PSD3 DCAF4 GRK4 ACER2 POLR3C RELCH UCK1 PRPSAP2 GEN1 ELP5 CREM EFCAB14 PIDD1 BBIP1 ELOVL5 TASP1 USP12 BMAL1 USP6NL SPSB2 PHF20L1 IFI35 AP2S1 TATDN2 EMC4 BDH1 SMIM19 COA6 DDHD2 TMEM156 NAA15 IKBKB EXT1 DSEL SGO1 SERPINB5 FBXO30 FBXL4 GBP3 LRTOMT FGF5 SEC63 IFT20 EDEM1 C1orf159 SLC33A2 ZKSCAN1 LASP1 ALG14 ID1 KIAA0930 FGFR1 POLG ZFAND5 CLCN3 MIA2 SAMD4B MPP1 REPS1 RNF123 NEK9 CTSL RIT1 RAB11FIP3 F8 RITA1 FBXO16 MANEA ATG4A RBM26 CDK11B ELP1 RAB31 MAX ZNF584 ZFX EVC NVL TMEM208 CPNE1 FAM204A TOGARAM1 COX16 FICD NXPE3 LYSET PHLDA1 PIK3C3 SEC14L1 MRRF CDC34 AP1AR TMEM150A C21orf58 SPIN2B EPS15 EIF3K WIPF2 ZNF558 LRRC14 PLAAT3 TRMT1 LMBR1L ANXA11 METTL5 ZBTB41 C17orf58 THSD1 CLPB SYTL2 ETFRF1 HDAC10 SIPA1 CPAP C11orf58 ALDH1B1 DTX4 PPP1R16A MREG ZNF503 KIF16B IMPDH1 ATF2 NOL8 MEIS2 EIF1AX NEIL2 TOB1 CEBPG CRYZ C4orf33 CCNI P2RX5 DUS4L SYT8 NOL10 PRSS12 RNF2 LSM10 MAP4 KAT6A ADAMTSL1 NUSAP1 WDR45 ING2 ITGB1BP1 PTPRG ZKSCAN8 TMEM106C LIMS1 AIRIM C2CD3 MAP3K8 BRD4 CLCC1 THOC5 SCNN1A ABCE1 BCL2L11 KLHL2 FANCI DEF8 XPR1 LRSAM1 S100P ATXN1L PUS7 PGK1 SMUG1 CMAS SH3GL1 NETO2 RTN2 SLC25A19 TSPAN1 PPP2R3C ARHGAP22 PAN3 SUPT3H FAM222B SPRYD3 BBS12 ARHGAP5 FOXA1 DUS2 ATP13A2 NTF3 LRWD1 CDCA4 ARHGEF28 SHLD2 NEK6 KEAP1 RMDN3 SELENOW PRPF19 MFHAS1 C11orf24 PAX3 PHLDB2 ENTREP3 PSG5 SLC12A2 TCAIM PMS2 LRRC20 ANGPTL2 RBBP7 EIF2S2 ZNF547 ABCB8 TMEM39A RAET1E PPP1R13B SAT1 DCBLD2 ATP2C1 PRMT2 SERPINB7 SCMH1 HPS1 PKP3 ZFP62 MBD6 KIZ PRRC2C PHF19 DCP2 ADAM17 SMC6 ZNF185 CIAO2A ITGA4 JUNB GLS ANG PTPN6 NCOA5 CLIC2 ATG13 HDHD2 SLC35A5 CSDE1 KMT5C CENPS-CORT GSTCD ATF5 CEP44 BUD31 PIKFYVE ZNF33A TRPM7 HMMR ZNF200 ADNP ZFYVE1 FLVCR1 AMOTL1 CEP19 CLMB PRKX RPE PLEKHA1 PSMD1 CPLANE2 NSD1 CCDC28A PRKAR2A CCPG1 NUP50 CHKA NFYA RAB1A ZNF551 TBC1D7 USB1 MGAT4B TMUB2 PKIA NAXD MTMR11 UCHL5 NSMF LIX1L TRUB1 TBC1D22A GBA1 RAMAC PSEN1 UBXN1 P4HTM TBC1D14 TRIM3 SLC36A1 DHRS12 ROCK2 MTIF3 AKAP8L ZNF695 NSUN3 PDGFA CGREF1 NAA50 BBX LAMA4 SPACA9 LCMT1 STPG1 CEP350 ZNF74 PTCD1 LRRC45 TANK TXNRD1 MTERF1 LSM5 SPTLC3 LSM1 DCAF12 USP38 CDC5L MSL3 MARCHF8 PPP2CB PSME3 RIOK3 PLK4 FGFBP1 MRM1 ZNG1A NR2C2AP ERCC8 WDR83 ARHGEF18 SLC50A1 CEP89 REXO4 FAM3A GRAMD2B TMEM60 TIRAP ZDHHC8 AP4E1 JAG1 RBM15B ERRFI1 GPN1 TMEM203 MAFG OFD1 CUX1 PPM1F MYL6B FASTK ARL6IP4 ZNF468 SMIM29 CC2D1B SYTL1 NFE2L2 STAT6 GAL3ST4 ITPR2 CNOT1 ARFIP2 ZNF524 TYW3 ACTR3 FEM1B ZNF565 MLLT10 BCL2L13 RAD1 AGO3 UBE2K UBE3B TRPT1 THAP7 SRD5A1 SLC35C1 SMIM14 GPRIN1 SNRPD1 MANBAL ZNF33B MTFR1 CNPY2 MANEAL DCLRE1C PSMB2 PTBP3 GNAI3 NOAZFP MAPKAPK3 SBDS UBL3 PHLDA3 ENKUR SLFN11 GAS1 SLC7A6 SNX1 AKAP13 SLC37A4 ZMAT3 TBCCD1 KRCC1 BANP RFESD CREB3 NCEH1 NTAQ1 HNRNPA2B1 TRIM59 STEAP2 SIN3A DYRK1B ZNF655 MARF1 CEP63 RNF111 SHMT1 HIC1 HIPK2 BTG3 SCNN1G CLBA1 DNAJC19 CCNB1IP1 ZNF382 RHNO1 UST ARHGEF11 TACC3 ZNF32 FAM89B RARG TLR3 CPSF2 SPRING1 RBMXL1 GPC6 MYL5 ETV7 IDS NDC80 SOAT1 STRBP SRCAP GASK1B DBI EVA1A TTC7A GALT CLOCK TOB2 RASGRF1 ORC4 SSTR1 BUB1B EHD2 NAT1 DNAJC24 ZCCHC9 TMEM231 ALG6 RNF14 KXD1 ETS2 PAF1 PCIF1 ROBO1 KMT5B AKT1S1 VCF2 FBXO25 TMEM67 RAP2A MBOAT1 NR1H3 KLF7 EMC9 SENP5 WNT7A CASD1 TMEM230 KLHDC2 DDIT3 CENPK SMAD7 PPP1R2 JADE1 TMEM171 SLC38A12 LRRC27 XPO1 SKA1 RIPOR1 HPGD PALS1 TBC1D16 IL4R B4GALT2 TANGO2 MCTS1 COPB1 NOX5 EIF3M PIAS2 MON1B NDUFAF8 SPHK2 TOR4A MIER1 RHOQ AHRR LYN SCAP PSPC1 TOMM70 GJB5 MYO1B HMGXB3 SCO2 PAFAH2 STAMBP NRAS SIAH2 CCDC80 VAMP4 SLC36A4 PTPRF AURKAIP1 JKAMP RBBP5 SF3B5 FZD1 RAB27B LDB2 NEDD4 VPS4A ALG12 MAVS TMEM170A UBE3A FERMT1 TTLL5 TMBIM6 YTHDF1 DCP1B TNPO2 MINDY3 FLI1 ALPK1 SPG21 CEP128 MCMBP UVRAG SMS POP7 JRKL TSTD3P MCTP2 SLC61A1 TENT2 EPOP EMSY AP5S1 TUBB2B DSE SLC16A5 PRR13 AP3S1 CAPN10 STXBP6 WDR20 SIRAL1 ATP10D

Column: elife-08890-supp1.xlsx-dORF-TMEM167B
Caption: and dORFs are shown in Figure 2D-–F, and a full list is presented in **Supplementary file 1**  Identified non-canonical human translated ORFs.DOI: http://dx.doi.org/10.7554/eLife.08890.023
Genes (537): C1orf122 EIF1B NUP62CL IL24 RGS2 INIP NEDD8 SKA2 HNRNPH2 RPS21 POLR2D ICMT LRRC8A RNF40 MIEN1 S100A6 TXN HDGFL3 SLC16A3 DMAC1 TNFRSF12A BANF1 MEIS1 SLC35F6 FERMT2 AATF XPNPEP3 CNIH1 SMIM3 CCND3 FGF5 TOMM5 NDUFAF8 NUDT15 PMAIP1 VKORC1L1 EEF1AKMT3 ZNF747 ELP5 IFITM2 ERGIC1 KRT10 ARPC4 FGFR1 NECAP2 PDCD6 C4orf46 EID1 CD151 DAAM1 HMGN4 DEXI UBE2G1 CYREN FAM174C POLE4 PRXL2B NUDCD2 ZNF707 TMEM9B SDF2 GLRX AAK1 DPP3 RPP14 TIMP1 EIF4EBP1 VAMP8 ZNF32 HDDC3 LUC7L3 MT1E TIMM9 SLU7 ASB5 GEMIN7 VKORC1 RPS28 POLR2J LSM12 THBS1 FOXK2 NOP10 TUSC1 RPS24 ATP5PF DYNLL2 MGST1 GLRX2 CXCL5 RPL39 S100A2 EIF4A2 TYSND1 RNF4 ATOH8 TRIR ZHX1 LGALS1 BAX LRRC14 PFN1 TUSC2 SFRP1 C18orf32 POTEM TOMM22 TIMM8A PKM TMEM234 IRS1 PRDX1 DAD1 FHL3 PACRGL CCSER2 CKS2 IL1A TMED9 ALG3 RPL27 RPS29 ZNF275 SPTSSA TRMT112 ARHGEF1 SIVA1 MRPL33 CCL20 COTL1 UBXN1 SLC38A12 NRAS PKIA RBM8A DERL2 STON2 ADIRF CCDC88B LDHB HMGN3 CKS1B PDGFC HMGN2 AIRIM GUCD1 GSKIP MRPS12 HMGA1 LSM10 SNCG TMEM154 H2AC13 RGMB GNG12 AKIRIN1 RAD23B GNA15 DAP SCOC TMEM11 COX7C AOPEP DNAJB12 THY1 ATP5MF H3C2 XBP1 HINT1 EPS8L2 ALDH3B1 SNRPG UQCRQ PNP FBL SAR1A SH3BGRL3 EIPR1 TSPO RNASEK DDA1 ACTG1 GABARAP GAS2L1 IL32 SNRPN NDUFC2 RAB5IF DPH1 SREBF1 CLMB H2AC16 ANAPC11 SCG5 POLR2K SQSTM1 ENO1 IDI1 RPS23 EIF6 FBXO16 HOXB6 MED19 INO80C ASB13 TMEM141 ZNHIT3 BCAP29 EMC4 NUCKS1 COX7A2 SPOUT1 AP3M2 FXN MED10 MRPL43 CHST7 ATP5MK CCN1 PPIB SLC46A1 NAA20 SON GPATCH4 TSPAN14 MICOS10 SSR1 CENPA TMEM254 LOC389831 URM1 SLC3A2 RPL38 MOCS1 RIC8A ACP1 TPT1 F12 ANKHD1 TMEM258 HRCT1 NIPAL2 MRPS24 C5orf24 SRRD ZFPM1 HDGF HNRNPH1 EDA2R AKAP7 MZT2B ARLN POLR2L AFMID LETM2 SIGMAR1 C22orf39 H2AX ACTB TJP2 KRT5 SWI5 UQCR11 MAL2 SDC4 DYNLL1 TMEM167A PHLDA3 RER1 CASP8 PFDN1 BLCAP TMC5 MRPL20 CHLSN DBI SNX27 KLF13 PLPPR2 ATXN7L3B TMEM80 ROMO1 PHF5A TNFAIP2 GLRX3 MYL12A CHMP1A ARMC5 WDR33 C19orf53 TSC22D1 MRPL53 PSCA SMIM20 PBDC1 C1QTNF5 NR2C2AP MRPL34 CNN2 STMP1 CTTN SEC13 FSTL3 CIB1 RBMS2 TAX1BP3 TSPAN5 CENPO RNF24 TIMM13 SSNA1 PSAP SUMO3 GTF2A2 DENR PSTK TMEM107 DPH3 SSBP1 CYTH1 EEF1AKMT2 NTPCR INAFM1 PYM1 DNAJC5 S100A10 ANAPC16 BRI3 NOP16 PPP1R15A TOMM6 UBL4A TRNP1 BCL7B H2AC8 RPL23A DTYMK RPL41 ZDHHC1 EMC6 ID3 FASTKD3 SUMO2 H2AC17 SLC35D4 GPX1 BLOC1S6 SNRPE DOCK9 PRMT2 YTHDF2 PRC1 RPL13 ISCA2 FES JTB MARVELD1 E2F4 SH3GL1 ANXA2 ARL2BP RAB7A ENY2 BOK TMSB4X PRMT5 MANBAL CYB561A3 PTCH2 TMEM203 SRRM2 TMBIM6 SEC61B GM2A SRXN1 CALM2 ZNF595 BTF3L4 A1BG SRP9 SMDT1 SHISA5 PET117 GNG5 GOSR1 LTC4S NDUFB10 LSM1 S100A14 STRADA LSM4 PUF60 MSMO1 ATOX1 SEC61G RPL24 NDUFA8 EIF1AX NME1-NME2 TROAP MOCS2 LSM5 ID1 RPS19BP1 ARHGDIA BOLA1 NAA60 ITGB1BP1 PTGES GPX8 MTURN PSIP1 TINF2 LDOC1 CDPF1 LRRC47 SZRD1 LYRM2 COX17 MIDEAS SMIM13 SFT2D2 TMEM134 CMC2 TOR1AIP2 CFL1 TLE5 BTG1 POLD4 CDC42SE2 BET1L IFI6 ATP5MG PAFAH1B2 CTDSP2 TOR2A RPS3A NDUFB4 ARSJ C12orf75 COX8A CAV1 VDR TIMM8B PAPOLA PGS1 LOC728392 SERF2 CFAP300 MT1X COX5A PTS COPS9 HMGN1 SFN CRADD PHLDA2 ARMCX6 DDT TGFBR3L C14orf119 TVP23B GNPNAT1 TTC14 EPGN TGFBI CSRP1 EIF1 UQCR10 H3-3B COX6A1 SDF2L1 ATP5F1E ATP5MJ TOMM7 ZBTB44 FKBP5 UCK2 NDE1 NDFIP2 NFIB ITGAE CRCP RGS14 PRXL2C COX7B ATP6V0E1 S100A16 RBM3 CARHSP1 PTPA SMIM12 APBB1 LAMB3 PTMA CISD3 TRIAP1 TTC4 SMIM7 PSMF1 H2AC11 SNRPD1 ZNF511 MAFK NDUFA12 CYBC1 QKI PTPN18 CDC42SE1 TMSB10 PIGY CA11 DPM2 KRT81 ARF1 TMA7 UBE2J2 OST4 COX4I1 MPDU1 ATP6V0E2 B2M SYT15 RAB15 OAZ2 LAMTOR4 SUPT4H1 POLM RAC1 HSPBP1 MT2A CHTF8 RHOA INTS15 RTEL1 GATD1 SLC30A5

Column: elife-08890-supp1.xlsx-internal-KIAA1324
Caption: and dORFs are shown in Figure 2D-–F, and a full list is presented in **Supplementary file 1**  Identified non-canonical human translated ORFs.DOI: http://dx.doi.org/10.7554/eLife.08890.023
Genes (909): BCL11A CTSK SLC35E4 TRAF3IP2 RWDD2B POLE3 H2BC13 EEF2K USP3 IL13RA2 SLC35A5 NNT FUZ MED15 H3C2 HSF2BP OSBP2 EPB41 HOXA5 SUV39H2 MOSMO NDUFAF5 TINF2 PUS1 SLC25A38 OGG1 TSN VCF2 BNIP2 CBLL1 TMTC4 ZMYND8 FANCF CEP95 SLC39A4 ATP2B4 STX16 ADAM8 MAFK TSACC KDM3A RERE MTMR11 URI1 IFRD2 CDC45 RNF180 EPOR NOA1 NARF SZRD1 NAMPT B3GALNT2 CTDSP1 SETD5 RBM6 SLIT2 PHF23 NCOA2 CYB5D2 COX7A2 HOXC10 TAB2 IRF7 RGS5 SLC44A5 USP53 A1BG TRMT10B FAM149B1 ZNF180 RSPH3 SMPD4 CDH3 THAP5 RAB2B MAPK8IP3 CDK15 ZNF28 OGFRL1 JARID2 THRA RAF1 PTPN3 PRKAR1A ZMYM5 TBC1D17 STX2 PRICKLE4 SLC27A5 F12 CALML4 FMNL2 CIDEB POC1B PHKA1 CTC1 NSD1 MAPKAP1 ANKRD40 FANCM CAPRIN2 PNPLA8 CENPO FUT4 PPM1J TNRC6A NISCH SLC44A3 KNTC1 CLDN12 DDX3X GPBP1L1 SPHK1 PKIA FOLR3 ALDH3B1 DDIAS UROD PRCC PHC2 EP300 TBC1D2 TCP11L1 SLC19A2 GTF3C6 ARMC6 CHAMP1 TEX9 APP OPN3 PRR16 LRP1 WDSUB1 RPS4X ARHGEF12 VPS26B CEBPB TTC3 DCAF1 SPAG4 TAP2 APTX TMEM39B ODF2L MAPK9 EPS15 ELP1 CDCA7L E2F3 ZNF408 LATS2 SH3RF2 LAGE3 TLE5 E4F1 NR2C2 PAGR1 SYT15 PER2 SETD3 HDHD5 HMCES G6PC3 FAT4 SMYD5 ARHGAP23 TPRKB ALPK2 WSB1 ACTR1A MAP3K20 PRSS23 SLC35D4 PCNP UBE3A DUOX1 ZDHHC8 PTBP3 C3orf52 MTREX ADNP FOXM1 IL15RA ABCC9 PTPN18 PRMT3 DDX60 DYRK4 ALDH1L2 MAVS B9D1 HECW2 KHDC1 FCMR ARAP3 VPS13D POLR2I MIB2 PRADC1 GRWD1 MMAB POC1B-GALNT4 EEF1AKMT1 TBL1XR1 SPRED2 PRKAG1 PARL SETD2 FRRS1 KLHDC3 SLC25A36 B3GNT5 ECM2 DENND6A GTF3A KDM5C C20orf96 MTHFD2L OSBPL1A MYBL2 ZWILCH ZFP90 SLC25A14 SH3BGR ZNF134 CLOCK USP1 DGUOK PDZD2 EEF1A1 SDF2 KDM2A SDR16C5 PDE7A HLA-C TMEM64 KRCC1 FKTN NME1-NME2 DDX23 MED14 VCF1 DNER LETM2 LRRC41 STRADB PSMC3IP PFKP RIC8A RALGAPB CYP27B1 CEP57L1 RAB3IP OSGEPL1 RNF14 GATAD2A DYNC2I2 PNPLA6 CCDC34 PRSS3 SEC24A SPCS1 VAPA ARHGAP18 GPSM1 ZNF263 TRMU TUBGCP3 ARHGEF5 STYXL1 PDGFRA PRKD2 BTBD10 UPF3A PKM DUS4L CDK7 UPP1 SDR42E1 STAG2 DAGLB THAP7 KDM1A MELK BID PPP1R15A MANBAL MAFG SPAG5 FILIP1L EMD IFI44 SCG5 RBM11 ALG14 ATG4A JMJD1C FBXL16 SETD1B RBMX SLC12A4 MCTP1 HGSNAT METTL25 TNK1 IL17RE PARP12 UBXN2A TEAD2 NCAPG2 PALM2AKAP2 AOPEP IFI44L CHRNA5 LMCD1 ASAH2 MBD2 DDOST NIN USB1 NXPE3 PHLDA1 MON2 LARP4 SAXO6 KAT6B CXXC1 BACH1 CDCA3 SCML1 SP100 ADORA2B CCNB1IP1 CCDC167 MARF1 OXLD1 IGFLR1 TMPO ADAT1 DSTYK MYO19 UBAC1 IQCJ-SCHIP1 ADIPOR1 XRCC2 PTPRJ DNAAF3 MBNL1 LRATD1 SLC29A3 GASK1B NMRAL1 USP36 CCDC124 ZNF800 RNF10 SENP2 COQ3 BICRAL PPP1R9B XPR1 SLC37A2 ENTR1 INTS1 ZNF410 LOC389831 TFE3 SWI5 DYNC1H1 NTAQ1 PARP8 CNOT2 RPUSD3 DIO2 MYOF ZBTB35 ECE2 TFDP1 EIF4G2 CCP110 YME1L1 THAP4 SP3 BCL3 VEZT FAM120AOS CINP SLC6A15 ZNF365 SOCS1 SMU1 MON1A KHDC4 OCRL SPIDR RAB3GAP1 RECQL4 HSD17B11 CEP78 DPH5 TMEM131L DMTF1 PGK1 HIRA GPATCH2 ANKRD13D SPAG1 PSKH1 MYO9A TMEM154 TOP6BL AKR1A1 IVD CWC15 MYBPHL NCDN FGFR1 TICRR ARHGEF7 EEF1AKMT2 TIMELESS AKT3 FYCO1 HIPK3 NECTIN4 CHURC1-FNTB PTGS1 ZNF557 ITGB8 NME4 RAB4B NXT2 TBC1D4 NAA60 ZNF547 LYST BIVM-ERCC5 ADAR SQOR LEMD3 DYRK1A TMEM143 ZFP91 ZNF586 TUBD1 DGKA SLC39A10 ZNF544 NAV2 SPOCD1 SETMAR AAGAB HNRNPR NR1H3 DAAM1 ZNF460 CCDC71 NKX1-2 SLC39A9 ZNF428 SYNE3 CTCF FRMD4B INO80 KRIT1 CSNK1G1 TULP3 MCM3 SHROOM2 NR1D2 HEXD INKA1 PRIMPOL FBXO31 OCEL1 KRT14 DNAJB4 MTRR LIX1L MYO5B PPM1D N4BP2L2 ETHE1 MRPL18 UBA5 EEA1 TMED8 KIF11 EEF1D DST OAZ1 SLX4IP ZBED6 EIF1 ELP6 CCBE1 SELENOW SRA1 TSC22D1 RABGAP1 ITGAE KAT6A GALNT11 DCP1B ADAMTSL1 CHRNB1 BAD NEDD4L C1orf174 LIMA1 YIPF3 NEDD4 TTC32 DTWD2 PHTF2 DDX3Y COL12A1 VEGFA ZNF746 IFT52 DDX59 ERI3 TRMO POLB FBN1 RRM2B ZNF35 NEIL2 MYO1B SMC3 ASPHD1 CANT1 OGDH METTL14 THOC5 FTH1 BCL6 MFAP3 ANKRD37 TMEM263 TNRC18 AFAP1 CHRNA9 SORBS3 GZF1 RHNO1 LPAR1 UCP2 COX11 ADAM15 FAM234A CUTC FHOD3 DCAF17 LIPH USP24 PLEKHA3 NFX1 SMOX SELENON ICAM3 FAM222B ALS2 CASP7 RAB2A RRP8 CXCL1 HTRA2 IFT54 POMP ASH2L ACO1 GPBP1 NAV3 CRYZ LARS1 NIPSNAP2 NONO PRR12 SERTAD2 OTUD6B MRPL37 CDH13 NSMAF REX1BD SF3B6 SHARPIN SSNA1 NGF SIX5 SUGCT OCIAD1 YDJC ZZZ3 MKRN1 C6orf52 MUC1 PCBD2 FAM13B ZMAT3 DMKN USP32 GLB1 C17orf75 FMN2 CAV2 SNX7 TMEM182 HDAC11 ZNF561 AHNAK2 TMEM219 COL6A3 BCL7B TUBB4B ASPM PARP2 KIZ CUL4B PRKCE UBC TRMT5 BLTP2 TRPM2 FAAP100 ZNF101 DNAJB5 PRKD3 IST1 PTPN4 TRIM61 HOXB2 CRNKL1 FDX2 DCLRE1A ZCCHC7 SNUPN UBXN8 TACC2 SEMA5A DUSP11 AFMID HPS4 NUP153 TNFSF12-TNFSF13 COA8 MTRF1L TEDC1 CLN5 BZW2 MLLT6 SELENOP MFSD1 SIAH1 UBB CLDND2 USP45 ZNF12 PLEC PI4KB UBE4A SH2D3A ARL13B MIOS ROS1 CLK4 SLC27A1 ZNF48 UPRT SYT14 CD2AP BBX SLC15A3 STARD3 SSBP2 CTDSPL SENP5 KITLG TOP1MT FPGT-TNNI3K EML2 BAG1 LTBP1 GPR161 PGAM1 WDR41 ZC3H11A RXYLT1 KDM6B WASL RNF44 TONSL NDC1 EHBP1L1 INPP4B RBCK1 ZNF77 MSL3 FAAP20 TRIO QTGAL CNST DESI2 SNAI2 DGCR2 NAA38 ZKSCAN5 BICRA UBTD2 DSEL LEPR RPS10-NUDT3 AMPD2 AOX1 PPP2R5C WDR35 FBH1 ZNF266 ISCA1 SKP2 PLA2G15 FAT2 TMCO1 SDHAF4 MTF2 GRB10 IFIH1 C19orf47 ABL2 ZNF133 SPEG EDEM3 SGPL1 MAP3K7CL ASB8 CCDC90B GRK6 PIGF LPIN2 RUSC1 DNAAF4 UROS TIRAP SHROOM3 HERC6 MRM2 ZNF623 NEK9 ANKRD27 RTTN MCUB MDFI CHN2 SANBR SUPV3L1 MEAK7 TEFM TSPAN5 PDCD2L RBM15 DET1 C5orf63 MCUR1 TBC1D16 PELI1 FIGNL1 MTUS1 NFATC3 RIN2 FBXW2 UNK ABI2 CTDSP2 PSMB7 PIBF1 UTRN ZSCAN30 TMLHE GNPDA2 DUSP16 GNPTAB ZFR SH2D2A RGS12 PSMB10 NEDD1 KNSTRN DNAAF2 SLAIN2 SMIM19 GTF2E1 ELP5 VMP1 CASK WDR73 PCNA MACF1 MSRB3 ZBTB5 ETV4 PRSS16 ZNF227 PSMB5 DNM1 TBC1D14 MOK EVI5 TMEM39A MYL12B IFT80 THAP3 NDUFS1 IL7R RPN1 ADCY7 USPL1 VWA8 RPUSD1 MREG DOP1B MAGOHB RTEL1 CISD3 LMBR1L BTF3 BAP1 ARHGEF19 CREM TCTN3 DENND2B ZBTB1 IL6 SYDE1 ZNF420 VPS33A GRHPR CCDC122 HSD17B4 SBF1 MAZ SON CYTH3 EEF1AKMT3 NOXO1 COXFA4L3 ODF2 PGAP2 ITGA4 CLN6 PITRM1 DIS3L GTPBP3 IPO7 C1RL DHX29 SMCR8 BATF3 ABLIM1 SEC24D KRT6A ADIPOR2 NDUFAF6 PUM2 CRCP FBXO34 EIF4A1 STX10 AARS2 RNF167 KCNN4 PSTK C12orf76 CTDNEP1 MYBL1 MBD4 BMP4 EPS8 PDZD11 HAX1 MBD6 ZFX TNNT1 TTLL11 UNC13B KCTD9 CTBS DTD1 XPO7 CHTF8 DHX40 ATP8B1 FGF2 JAZF1 FARSB ZNF622 RAD54L MAN2C1 NECTIN3 SEL1L TEX2 AREL1 PDS5A RNFT1 KDM6A FASTKD3 MAP3K9 HMGXB4 SNAP47
